Gene lists read by software from the paper's tables and supplementary files (Rummagene). Names were converted to human gene symbols, whatever the organism studied; row order is not kept.

Genes (15): P2RX2, P2RX7, P2RX1, P2RY13, P2RX6, P2RX5, P2RY14, P2RY12, P2RX3, P2RY6, P2RY1, P2RY11, P2RX4, P2RY4, P2RY2
Column: v1.xml-Table_1-Receptor

Paper: PMC13640297
